Paper: PMC5979461
Gene lists read by software from the paper's tables and supplementary files (Rummagene). Names were converted to human gene symbols, whatever the organism studied; row order is not kept.

Column: ijms-19-01027.nxml--Official_Gene_Symbol
Caption: RT2 SYBR® Green ROXTM qPCR Master Mix (Qiagen Sciences, Hilden, Germany) and sequence-specific primers (**Table 3**)  Primer information and primer sequences used for the RT-qPCR analysisSCARB1PTGS2DUSP5ITGB3PLK2CCL2TGFB1CCL8RFC4LYNETS1RELLIFSPP1FCR1G
Genes (16): ITGB3, TGFB1, CCL2, REL, SPP1, DUSP5, RFC4, SCARB1, PLK2, LYN, LIF, CCL8, LMO2, FCER1G, PTGS2, ETS1

Column: ijms-19-01027.nxml--Gene
Genes (14): CCL2, CCL8, LYN, PLK2, SCARB1, LIF, RFC4, ITGB3, ETS1, SPP1, DUSP5, TGFB1, REL, PTGS2
